Paper: PMC10721014
Source: Rummagene, which extracts columns of genes from supplementary tables. Genes are given as human symbols even where the study used another organism, and not in the table's order.

Column: pone.0295542.s010.xlsx-Table_S9-Table_S9_Spearman_s_correlation_between_the_expression_levels_of_ESRRA_and_OXPHOS_subunits_genes
Caption: ESRRA expression levels in RE+ and RE-, respectively, and 49 genes were in common (**S9 Table**)  Spearman’s correlation between the expression levels of ESRRA and OXPHOS subunits genes.There were 88 oxidative phosphorylation (OXPHOS) subunit genes assayed.(XLSX)  Click here for additional data file
Genes (88): UQCRFS1, NDUFA12, NDUFA9, CYC1, NDUFS6, NDUFC1, NDUFB8, ATP5MJ, COX5B, NDUFC2, ATP5ME, ATP5MG, COX7C, NDUFS5, NDUFA11, COX4I1, COX6C, ATP5PO, NDUFV1, NDUFA1, NDUFA8, UQCRQ, NDUFB10, NDUFA10, COX6B1, ATP5F1C, ATP5PB, NDUFA7, NDUFB5, UQCR11, NDUFS8, NDUFV3, UQCRB, ATP5F1E, COX7A2L, NDUFB4, ATP5IF1, ATP5PD, ATP5MC3, COX8A, SDHD, COX6B2, DMAC2L, NDUFB1, NDUFA2, NDUFB6, NDUFA3, COX7B, COX7A1, COXFA4, NDUFV2, ATP5PF, ATP5F1B, SDHA, NDUFB2, ATP5MF, UQCRH, NDUFB3, COX6A1, COX7A2, UQCR10, ATP5F1A, ATP5MC1, NDUFS7, ATP5F1D, NDUFA13, SDHC, CYCS, NDUFB7, UQCRC1, NDUFA5, COX5A, NDUFAB1, COX4I2, NDUFS3, ATP5MK, NDUFA6, HCCS, SDHB, NDUFS1, NDUFB9, NDUFS4, UQCRC2, NDUFS2, COX8C, NDUFB11, ATP5MC2, COX6A2

Column: pone.0295542.s006.xlsx-Table_S5-Table_S5_Gene_co-expression_networks_of_RE_and_RE-_transcriptomes
Caption: with the number of genes ranging from 26 to 292 for the RE- profiles (**S5 Table**)  Gene co-expression networks of RE+ and RE- transcriptomes.This table lists the differential expression results and co-expression network modules of the genes. Genes with a consistent direction change of expression levels among individual studies of RE+ or RE- were marked in the columns with “sign”; an empty cell denotes inconsistent change directions. Column “moduleHub” indicates whether a gene is a hub gene of a module. Each module has a designated column. A cell marked with “X” indicates “Yes” for the column.(XLSX)  Click here for additional data file
Genes (995): OLFML1, MAGED2, NDUFB5, SH3BP4, EEF1G, ARL5A, P4HB, ITGB1, PTGS2, SNX25, ARHGAP29, NUDT4, MIDN, DCN, TSC22D1, GSN, AFAP1, GXYLT2, CST3, PRDX1, UBA1, BTG2, MYL9, TMA7, IER2, RPL35A, RPL14, KISS1, ARRDC3, COX7A1, TIMP1, RPS13, PNISR, ALDOC, JUNB, PTMS, JUND, YBX3, TNFAIP1, EGFL6, SRSF6, GUK1, IFITM2, SUCO, TBX2, ARF4, IER3, ARPC3, MYOC, MAFF, TGFB1, OGDHL, AKR1B1, ARLN, PFN2, SCARB2, CLTC, EFEMP1, CA12, PLK5, SHC4, VPS41, RPL17-C18orf32, PSME1, TEAD1, DST, EIF3K, SRSF5, CXCL14, SFRP1, XRCC5, XBP1, DNAJC6, TMEM107, LHFPL6, CFH, TMED9, HSP90AA1, CSRP1, NUAK2, H2AZ1, ID1, AKAP13, OAZ1, PCDH7, CTSZ, COX7A2, DEGS1, SLC25A5, RPS18, IER5, EMX2, MMADHC, CPT1A, B3GNT7, VDAC2, CDH11, TKT, MAGI3, CPAMD8, SLC2A3, TIMP3, IFITM3, BHLHE41, DDX5, UBL5, SERINC1, RPS11, RPL23A, NECAB1, RAP1GAP, ITGAV, CRLF1, CDKN1A, SELENOM, PEBP1, PLCD3, PRRX1, CAP1, CANX, EIF3G, CNN2, ATP5MF, RCAN1, RPL35, OGDH, DUSP23, CCNL1, TSPYL2, EIF5, TRAM1, CTSL, UQCRB, COX6A1, GRN, COX4I1, ATP11B, TXN2, MCL1, HTRA1, RPL37, MGARP, DHCR24, PTGDS, ANK2, JAM3, SRP14, MGP, RPL34, HNRNPA2B1, LDHA, RPL13A, LMX1B, GNG12, TOMM7, TGFBI, KLF10, RPL10A, CYBA, PRDX2, PRCP, RAB11FIP1, PKM, PRDX3, TPI1, PPP1R15A, IRF2BPL, ARHGDIB, NDUFAB1, ACSS3, FADS2, AHNAK, SERPINF1, LRPPRC, BTF3, SPOCK1, GAS1, CYBRD1, TPM1, PDPN, MORF4L1, POLR1E, VIM, SLC4A4, CLSTN1, CAPNS1, TMX2, NAXE, EIF3L, ADIPOR1, P4HA2, ARHGAP21, CLU, RPL15, PFDN5, MRPL21, SHC1, COL12A1, HEG1, RPS27L, TGFBR1, DNAJA1, VEGFA, SDC4, SNRPN, FAM162A, BNIP3L, NDUFC1, SLC25A3, PSAP, FRY, HILPDA, SPON1, CTSB, FGF10, EDN3, POLR2L, GANAB, PDLIM5, ANKH, CDON, IDS, CFL1, FMOD, ARL6IP1, RPL13, RPL5, DYNLL1, DDIT3, CTH, PEA15, H3C13, BEX3, TMED10, NCSTN, HNRNPU, UBR4, HIF1A, DDOST, PAMR1, EIF4H, SEPTIN11, RPN1, CD164, PTPRM, LRP10, RAI14, NDUFV2, NTN1, NFE2L1, CCND2, RPS16, ABI3BP, HSPE1, PRDX5, TMEM178A, RPL38, LGALS3BP, VDAC1, RHOA, EIF4B, APOE, TMT1A, CAVIN1, SUMO2, TUBA1B, CNTN1, NDUFB1, SVEP1, RPN2, NDUFS1, LMNA, DPYSL3, CEBPD, ANXA2, ACTR2, RGS7BP, ACADVL, WSB1, DDAH1, NPR3, POU3F3, TM4SF1, SLC23A2, FH, S100A11, ATP6V1E1, TES, H1-2, ATP5PO, DKK4, ITPR1, CRYAB, DDX3X, FHL1, KDR, GALNT10, HSPA5, ANXA5, NEO1, ATP5MC1, ATP1B3, GRHPR, DUSP1, ETS2, TGFB2, STAT3, TMBIM1, ALCAM, GAPDH, RTN4, INSIG1, LTBP3, HNRNPD, GALNT1, COX7C, SET, FTH1, MSMP, SFPQ, CYCS, PALLD, H3C1, YWHAE, THBS1, IGFBP5, COL8A2, CEMIP2, DDX17, ITGA3, HPS5, CRB2, ITM2B, CD248, UBB, NDUFS4, PCDHGB7, ATP1A1, HAAO, FHL2, CHST6, ST13, ITM2C, RPL10, JUP, ELOB, SELENOF, RPS28, MRAP2, GABARAPL2, CHST15, PCBP2, RPL41, RPL29, PTMA, SLC38A2, CCL2, MATR3, MSN, NDUFB2, CD83, SDHD, NDRG2, SLC2A1, ERP29, TSPAN6, RPL27, NT5E, FKBP9, SETD3, RACK1, GLT8D2, FLNA, MAN1A1, CLDN11, H4C16, KDELR3, NARS1, COLGALT2, ACTB, ANGPTL7, CHPF, DCXR, PET100, PVALB, S100A4, ERGIC3, CITED2, MICAL2, TFAP2B, ARHGEF3, NDUFB9, UQCRFS1, CTNNB1, NEDD8, MICOS10-NBL1, CSNK1A1, CA3, SYNJ1, SULF2, SDCBP, NUPR1, ATP5F1E, GNAS, RPL7A, GABARAP, EIF3H, CPVL, DOCK9, SLC5A3, COX6B1, MET, ATP1B1, YWHAZ, GSTP1, MAGED1, GLUL, PCOLCE, B4GALT1, ALDOA, CCNI, PFKP, LDHB, AMIGO2, CRIM1, H4C2, NQO1, HSP90B1, ATP5F1C, TUFM, TMBIM6, THBD, TSC22D3, COX20, TMEM64, COL4A4, STAT1, S100A6, DLG1, SLC44A2, SKIC8, EGLN3, RPS17, UQCRC2, CS, SPINT1, RPL32, TCP1, SOD1, RPS10, EEF1B2, BCL2L2-PABPN1, RPL17, HIBADH, TGFBR3, FKBP8, CTSK, RPL36AL, RPS26, SAT1, CYC1, PRKAR1A, PLOD1, ARHGAP5, OST4, NFE2L2, MAP2K6, SLC40A1, RPL4, RPS19, ETNPPL, CAPN2, TMEM87B, MSI2, MDK, RPS7, P4HA1, TMED2, SLC20A1, SDHB, SRPX2, PHACTR2, CD74, SKP1, PDE4D, CCNG1, HSPD1, RORA, COX7B, RPL31, RPL24, ALDH3A2, C1QBP, MSMO1, WDR1, STON2, MAP4K3, RPL12, NEDD9, GSTM3, CSDE1, ATP5PF, NAV1, NCOA7, COL4A5, DDIT4, H2AC6, PCYOX1, TAGLN2, NDST1, GPX4, PLXNB2, RAB7A, NDUFV1, PLEKHH1, ANXA6, RPS14, FTL, NCAM1, H4C3, RPS27A, SORT1, RPS24, SDHA, H2AC20, RPSA, SERPINI1, TMED7, MDH1, AHR, MRFAP1, LAMC1, ZFHX4, COL4A6, RPS20, TMEM106C, PARK7, EID1, RPL21, SF1, SLC4A11, RHOC, DYNC1H1, TEF, CD151, AHCYL1, LGALS1, INS-IGF2, COX8A, DIP2B, EFNA1, EIF1, GHITM, BMP3, CHCHD2, GPC4, ERRFI1, ITGBL1, ACTN1, MAL, PLTP, SEMA3C, LIMA1, SNURF, GPNMB, SLC20A2, PLXDC2, DAPL1, RPS4X, CALCOCO2, TPM4, ACSL3, NPC2, SGK1, POLB, TPT1, IDH3A, RASSF3, LUM, RPS5, RPL36, FGF7, KRT18, DCC, EPB41L2, CCN2, RPS8, NDNF, EGR1, PCDHGC3, ATP5MK, SSR2, KIFC3, F5, COL1A2, ERH, IL6ST, CALD1, EIF2S3, MACF1, GLO1, SERPINE2, COX17, YBX1, MORF4L2, RPS2, DNM2, MYH9, VDAC3, NDUFB7, BNIP3, UQCR10, TOB1, PLOD2, BCL2L13, TSPAN3, CCND1, ENO2, TFRC, RPL28, CD63, CCN1, GOLM2, HNRNPH1, PPIB, HNRNPK, NUCKS1, PNRC1, MYO1B, TMEM123, OGFRL1, NDUFB8, AGRN, LAP3, RPLP0, ATP5PB, TMEM100, AMOTL1, HINT1, VAMP8, B2M, MT2A, DAB2, SORL1, FBN1, KTN1, ARRB1, ACTG1, LRP1, NIN, FOS, CALM1, LAMB1, PLD3, HMGN1, RBM39, LOXL1, CDC42, ATP5F1A, ASAH1, PSMB4, CKB, NR1D1, EIF4G2, PLCE1, CNN3, SMS, COX5B, LAMP1, NACA, CAPN6, RPL23, DYNLL2, RPL37A, ID2, ACTN4, NDUFS5, CALM2, ADRB2, REXO2, RECK, KDELR1, CA2, PITX2, TMEM160, TUBB4B, ZFAND5, MYL12A, TLN1, CTNNAL1, TMOD1, PGD, DPYSL2, SARAF, GPX1, UQCRH, TMSB4X, GABARAPL1, CLTA, ZNF770, SPTAN1, CEMIP, EEF2, ELF2, GLS, APOD, CLSTN2, RPS6, RPL18A, CDC50A, GJA1, COXFA4, RPS29, NOTCH2, HERPUD1, LRATD2, SPINT2, COX6C, ARID5B, ARF1, AKR1C1, STOM, GINM1, NUCLEOLIN, YWHAQ, ATP5F1D, PIGT, ENPP1, RPL8, OS9, RPS15A, PLPP3, SRSF11, F13A1, HNRNPL, RPS12, NPM1, AP2M1, OSTC, CCDC80, ERCC6, WNT4, ZFP36L2, WNT8B, ALDH7A1, SULF1, VCP, CCK, TCF4, RPLP2, SCD, PCBP1, OLFML3, IGFBP7, CBX5, MYL6, TCEAL9, MPP1, SELENOP, PDIA3, NDUFS8, HIGD2A, FOSL2, CIRBP, COL6A3, RPL19, CDC42BPA, MXRA7, HSP90AB1, SRSF2, ATF4, ADD3, RPL3, GPI, PPFIBP1, UQCRC1, ERGIC1, RPL9, CDO1, SND1, SDC2, RPS10-NUDT3, HSD17B12, TIPARP, SLC6A6, MAOB, TRIB2, RPL11, RPL22, AKR1C2, ATP5F1B, HSPA9, CHI3L1, PGRMC1, PBXIP1, NDUFA1, RHOB, NRP1, SRP9, ITGB5, ECHS1, SH3BGRL, ADCYAP1R1, H3-3B, AJAP1, RAB17, TAX1BP1, ATP5ME, HMGB1, TMEM130, MIF, NF2, APLP2, RPS21, AMOTL2, STC1, NELL2, SBDS, PTPRU, LRIG1, ATP6V0E1, RPL26, CTSD, CDH2, JAK1, LTBP2, CPEB4, CYP51A1, FASN, HSPG2, TNNC1, TNPO1, PGK1, PPIA, FGFR2, PDGFRB, AQP1, HES1, NOP53, GDI2, CADM1, SLC25A6, NFKBIA, SOD2, NFKBIE, MAT2A, MAP1LC3B, ATP6V1G1, IGF2, RPL36A-HNRNPH2, MRPL33, CAV1, ZNF207, ENO1, CD46, MYH10, SERPING1, NEB, EIF4A2, BSG, PAK2, PRNP, RERG, HNRNPC, COL8A1, EFEMP2, NBL1, ATP5PD, UBC, EEF1A1, CALR, EPHB1, HNRNPA1, SEC61A1, RPL6, ANXA1, TIMP2, EIF3E, HSPB1, CXADR, ID3, OR51E2, PER1, BGN, CDKN1B, EMC10, BHLHE40, GNS, RFLNB, PIP5K1B, HP1BP3, MAPK4, DKK3, RHOBTB3, RPS23, BAMBI, ZFP36, GNB1, ADM, GADD45B, COL5A2, UBA52, PGAM1, PON2, RPS3A, MYL12B, IGFBP2, PAPPA, APP, SQSTM1, NDUFB3, NME1-NME2, PTTG1IP, PCNP, PABPC1, H1-4, USP22, PRDX6, RGS5, IFI6, NTN4, POU6F2, NDUFS3, ATP6AP2, MRPL41, ATP5MC3, CRABP2, HSPA8, TNFRSF12A, NCOA4, ZFP36L1, COL4A3, STK35, THBS4, ISYNA1, DDB1, MRPS6, H1-10, RPL7, JUN, FAU, NDUFA13, FGF2, LMO7, RPS15, NME2, KCNK5, TOMM20, APOL1, FAT1, RPLP1, SOWAHA, HEXIM1, CD81, FN1, PLA2G4A, RPL39, PDLIM1, IDI1, IGFBP3, ATP5MG, COX5A, LAPTM4A, HDLBP, FSTL1, ATP10D, RPL30, TPM2, NDUFB10, PFN1, ABLIM1, IRF1, AFAP1L2, TMEM45B, WLS, NDUFA12, DTX4, QPCT, TGFBR2, RPS27, RPS3, EIF4A1, DNAJB1, CYTL1, RPL18, TMSB10, DSTN, NNT, SERP1, FOXC1, MXRA8, SPARC, CGNL1, RPS25, ANTXR1

Column: pone.0295542.s011.xlsx-Table_S10_1-Table_S10_ESRRA_targets_with_a_consistent_direction_change_of_expression_levels_between_the_meta-analyses_of_RE_and_RE-
Caption: direction in both RE+ and RE- patients according to the Ingenuity Knowledge Base [50] (**S10 Table**)  ERRα targets with a consistent direction change of expression levels between the meta-analyses of RE+ and RE-.Sheet 1 details the ERRα target genes significantly changed in the same directions in both RE+ and RE-; sheet 2 contains the enriched biological processes of the target genes (FDR<0.05).(XLSX)  Click here for additional data file
Genes (43): HMGCS1, HMGCR, MMP14, CEBPA, ANGPTL4, NDUFA1, LDHB, NR1D1, HAMP, TPI1, PLIN1, ESM1, GOT1, NDUFB5, CSF3, ENPEP, CX3CR1, COL4A2, TGFB3, ACADM, VEGFA, HK2, CASP8, EPAS1, MICOS10, VASH2, IDI1, ATP5F1B, CD36, STAC2, ESRRA, PKM, CYCS, ETFDH, PNMT, EFNB2, ALDOC, GRB7, ENO1, COL4A1, EIF2AK3, ZC3H12A, LDHA

Column: pone.0295542.s009.xlsx-Table_S8-Table_S8_Differentially_expressed_upstream_regulators_shared_between_RE_and_RE-
Caption: URA identified ESRRA as a significant upstream regulator in both RE+ and RE- cases (**S8 Table**)  Differentially expressed upstream regulators shared between RE+ and RE-.The target genes of the upstream regulators were listed for RE+ and RE-, respectively, with the shared targets listed in a separate column.(XLSX)  Click here for additional data file
Genes (61): ERO1A, STAT5B, ASXL2, HNRNPA2B1, PF4, KL, SIX2, KLF3, TAF4B, NGF, BHLHE40, SOX4, VEGFA, CDKN2A, HIVEP1, TGFB3, PPARD, ARHGAP31, EIF2AK3, ESRRA, KDR, JUNB, PSEN1, IL15, EPAS1, LMO2, EGLN1, EGR1, GRB10, SGK1, SFRP1, CEBPA, NR4A1, MIA, EDN1, COL18A1, ID2, INSR, PRKAA2, SOD1, EGLN3, BMP6, HSPA5, MCAM, TGFB2, DDIT3, NFKBIA, IGF1, MYOCD, ZEB2, GNAQ, SENP2, HK2, SNAI1, MYCN, ALOX15, SCD, GLI2, KLF4, MAP2K1, OSCAR

Column: pone.0295542.s002.xlsx-Table_S1-Table_S1_Differentially_expressed_genes_DEGs_identified_by_meta-analyses_but_not_by_any_single_study
Caption: involved in the translational initiation process, which was negatively enriched in the RE+ transcriptomes (**S1 Table**)  Differentially expressed genes (DEGs) identified by meta-analysis but not by any single study.Genes in this table have a consistent change direction among individual studies with FDR > 0.05 in each single study but with FDR < 0.05 by meta-analysis.(XLSX)  Click here for additional data file
Genes (48): NBPF10, ICA1L, FSTL1, EPB41L2, PLSCR2, OCLN, GPR137C, DSC1, UPP2, PI15, SLC28A1, NCALD, CLSTN2, TFCP2L1, STOML3, SLC12A5, GTF2A1, MFAP3, ZSCAN16, RASSF3, GNG7, POTEI, ZNF705G, TAS2R41, ATP11B, FRMPD4, CHL1, KCNE5, EML4, ZNF365, SMIM9, SDK2, POLR3H, MTA1, CADPS2, ROBO2, LINGO2, DCLK2, AFAP1L2, RASGEF1A, CSNK1G1, NLRP4, KIF21A, CORT, CCDC169-SOHLH2, ITIH4, CC2D2B, DMTN

Column: pone.0295542.s002.xlsx-Table_S1-Unnamed_1
Genes (56): RPL14, RPLP2, INIP, SLC28A3, IAH1, HS3ST3B1, RPL35A, POLH, RPS18, HK2, PKP1, RPS12, GLO1, GSTO1, PSMB1, SLC9A3, TLE5, BLOC1S2, SLC16A7, ASS1, SERPINF1, SMIM3, PHF10, FAM229B, ARF4, BSN, DCUN1D4, COPS4, RFC2, GPRC5B, CREBL2, GCOM1, ERO1A, SENP2, AKR1C1, SAP18, SNCA, UNC5C, RPS14, PLPP1, NDUFAF8, RSL24D1, CUL4B, CMC2, ARFGAP3, USE1, RPL27, ATP5F1E, PPP1R2B, TCEAL1, TAP2, COMMD6, PNRC2, PFKFB3, BLOC1S6, PNPLA2

Column: pone.0295542.s002.xlsx-Table_S1-Unnamed_2
Genes (76): EPC1, KCNJ16, UXS1, UTP25, ANKFY1, ARHGAP8, ATP13A3, FUCA1, ARCN1, SAGE1, CYP2S1, AGAP1, SUMF2, TMEM200C, GPR78, SNX9, DMGDH, RNF25, PYROXD2, ACRBP, B3GAT2, RNASEL, ITSN1, CENPU, PXMP4, HYDIN, SIGLEC6, CLSTN2, TMX3, PLOD3, NCMAP, RNF121, CYP7B1, FETUB, DENND11, FARP1, MAPKAP1, STAT5B, SFT2D2, TRPV6, ANKS1A, LMAN1, UTS2B, RASSF4, TRIM27, SLC31A1, VRK2, SH3BGRL2, H3C12, KRT33B, CCR4, CTDSP2, FAT1, MAB21L1, CLEC4F, ANKRD6, MYO1A, SPINT1, VTI1A, INSYN2A, SULT4A1, TPX2, ACY3, LY75-CD302, RETSAT, DGAT2, GALNT10, COLEC10, WASHC4, ZNF616, SCAMP2, DCANP1, WTIP, CAP1, SYNGR2, COPZ2

Column: pone.0295542.s002.xlsx-Table_S1-Unnamed_3
Genes (37): ZNF687, ANKHD1-EIF4EBP3, ARHGEF26, INCA1, ESRP2, FXR1, RAB3IP, RXFP4, FAM131C, NCBP1, KRT222, ZFR2, DDX19A, DLG4, C2CD4A, CPEB4, FEN1, DNAJC27, TRMT10C, ZSCAN1, DOCK3, SP4, TAMALIN, FAM153A, C2CD4D, TCF7L2, FIP1L1, CLIP2, PGAM2, ANKHD1, RSBN1, BCOR, TAFA5, ANKK1, DYRK1A, DRC5, FGF12
